Paper: PMC9031497
Gene lists read by software from the paper's tables and supplementary files (Rummagene). Names were converted to human gene symbols, whatever the organism studied; row order is not kept.

Column: animals-12-01011.nxml--Gene_Name
Caption: < 0.05, a total of 13 proteins were differentially abundant between treatments (Figure 2, **Table 1**)  Differentially abundant proteins (DAPs) in the skeletal muscle of the offspringSMTNL1PKMFLNCHSPA9PFKMDLDAGLDLSTSELENBP1ESDMYOM1DESTPI1
Genes (13): HSPA9 PFKM TPI1 FLNC DES DLD PKM SELENBP1 AGL MYOM1 SMTNL1 DLST ESD
